Paper: PMC4741551
Source: Rummagene, which extracts columns of genes from supplementary tables. Genes are given as human symbols even where the study used another organism, and not in the table's order.

Column: oncotarget-06-30557-s001.xlsx-Suppl_table_1-Unnamed_1
Caption: (regression model p-value < 0.05 (BH-corrected), Δβ between group FIII and FI >1%, see **Supplementary Table 1**
Genes (245): LRP4, STX7, QPRT, MAGI2, NKX2-3, APBB1IP, DGKZ, TOLLIP, DVL3, TRAM2, ACSL1, SGF29, TMEM220, NKX3-2, KRT7, ZNF394, PCSK9, TBX10, XDH, CSMD2, FBXL18, EXTL3, DIP2C, CLMB, SLC22A9, MYO16, OPLAH, AHDC1, LAYN, BTNL2, GDF6, SDK2, CHUK, PCDHB15, CABCOCO1, TFAP2D, ZBTB12, EFCAB11, AVP, TSPAN12, ITPKB, IFIT5, USP43, SLIT1, ADARB2, HOXA9, VPS37B, CBX7, GCNT3, RIPOR1, SLU7, KIAA1614, ST3GAL4, TASOR2, CREB5, MEIG1, SPINK2, NOTCH4, TMEM266, DPEP2, FAM78B, ADGRB1, PLEKHA6, ANKRD29, TBC1D1, SLAMF8, TBATA, EPHA2, PLEKHG4B, MESP1, ESRP2, CD2, SREBF2, EGLN1, ARHGAP24, DAP, FMN1, NEK8, TICAM1, LFNG, SORT1, LRMDA, OSBP2, SH3PXD2B, EBF2, SOX7, LMX1B, CHD6, CCNJL, FAAH, USP36, TMEM39B, RHEB, ANKRD11, HAAO, CLMN, FGR, EFNA3, MPG, ASPG, KCNE3, OTOF, AGO1, MAP3K5, ABHD4, HACE1, STARD4, TMEM154, CD160, KIRREL1, SIGLEC12, L3MBTL4, SERPINA6, MIPEP, OR51G1, ERI3, LRRC56, PCNX3, PRKCA, SLFN13, REM2, KANK3, RASGRF2, PROCA1, TDRD1, FOXP1, ALOX12B, F10, VWA2, KRT27, TSBP1, SNX29, RNPC3, PDE7B, TRIM26, SYDE2, IQSEC1, TSPEAR, NOTCH3, ARAP1, SCUBE1, ARHGAP23, ABTB3, INPP5A, GALNT5, MORC2, TYRO3, GNB1, FNIP2, B3GAT2, PTH1R, CTNND2, MAP2K1, SOAT1, KRT81, CABP5, SRSF12, ATXN2, STAB1, COL9A2, XXYLT1, MAP7, TMT1B, SLC39A1, CXXC5, UPK1A, GLB1L3, ENPP5, CNR2, MGARP, CACNG7, TGIF2, KCNK15, CLINT1, SH3GLB1, NMRK2, MLLT3, KLHDC7A, MMP11, KSR1, COL4A1, LY6G5C, RALGAPA2, NOTCH1, ANO8, TEX36, MERTK, CDH23, CAMTA1, PCBP4, CNTN2, VOPP1, CCL1, TBKBP1, HCRTR1, BOC, METAP1D, SH2B3, AQP6, OVCH1, CRABP2, CPNE9, GULP1, MIGA2, RAI1, KHDRBS2, ALKAL2, RGS17, TLCD3A, PDZD2, ART4, PRRT3, KMT2A, NEURL1B, NYNRIN, P2RX1, SND1, AOPEP, RESP18, MILR1, EFCAB12, ATP1A2, MUCL3, CFAP95, IFI44L, ANKRD34C, WIF1, CHD7, PRKCQ, TXNRD1, NRL, QTRT1, ZDHHC18, THBS4, PRKAG3, RHOBTB3, MS4A4A, ANTXR1, CEMIP, SHANK2, KCNS1, GALNT15, ZNRF1, EBF1, CHRM4

Column: oncotarget-06-30557.nxml--Unnamed_0
Caption: was associated with a decreased level of DNA methylation (Figure 1B). All genes with **3**  CpG sites associated with paternal lifespan that had the largest Δβ between group FIII and group FICXXC5NOTCH1KRT27naMPZL1NOTCH4UEVLDSORT1DAPMORC2RRADRESP18ITPKBCPA5GULP1EPM2AIP1
Genes (5): COL11A2, BID, KCNS1, FGR, CXXC5

Column: oncotarget-06-30557.nxml--Gene
Genes (15): EPM2AIP1, MPZL1, CXXC5, UEVLD, NOTCH4, DAP, ITPKB, RRAD, NOTCH1, MORC2, GULP1, KRT27, CPA5, RESP18, SORT1
